Paper: PMC4484661
Gene lists read by software from the paper's tables and supplementary files (Rummagene). Names were converted to human gene symbols, whatever the organism studied; row order is not kept.

Column: dddt-9-3257.nxml--Code
Caption: crystal. There were no significant differences between the surface-modified microparticles (P>0.05), as shown in **Table 2**  Formulation, particle size, contact angle, and dissolution data (pH 6.8) for surface-modified pranlukast hemihydrate microparticles generated using HPMC and sucrose laurate1 secondF0F1F2F3F4F5F6F7
Genes (5): ATP5PF, F2, F3, F5, F7
